Paper: PMC9485119
Gene lists read by software from the paper's tables and supplementary files (Rummagene). Names were converted to human gene symbols, whatever the organism studied; row order is not kept.

Column: 41419_2022_5240_MOESM9_ESM.docx-0-Table_S4_Mass_spectrometry_assay_revealed_71_differential_proteins_1
Caption: spectrometry assay revealed differential proteins between the WEE2-AS1 probes and NC probe group (Table **S4**)  Table S4
Genes (70): PPL GAPDH ARL6IP4 NCKAP1 TRIM21 RPL13 SHKBP1 RPS8 GSN U2AF1 HSPB1 HNRNPC EMD THRAP3 SQSTM1 HSPA8 ALB SEC13 HSP90AB1 EEF1A1 SACK1H HSP90AA1 POP1 AHNAK HNRNPH1 DSP TMPO BCLAF1 NPM1 HMGA1 PDCD2L HAX1 DSC1 CLPB IGF2BP1 RPS2 HNRNPM HNRNPA2B1 USP1 YBX1 RPS17 XRCC6 S100A14 TUBA1B FXR1 S100A7 ERH PABPC1 MOB1A ANXA2 CALML5 FLG RPP30 THBS1 MYH9 PCMT1 PLEC MYO1C FMR1 TUBB4B HSPA6 RPS29 RPLP2 FLG2 FXR2 ACTG1 ATAD3A KCTD3 PJA2 UBB
